Paper: PMC9789959
Source: Rummagene, which extracts columns of genes from supplementary tables. Genes are given as human symbols even where the study used another organism, and not in the table's order.

Column: 42003_2022_4356_MOESM4_ESM.xlsx-Feuil1-Gene_name
Caption: France according to manufacturer’s instructions, and RNA quantity and quality were determined using the 2**1**  Supplementary Data 1
Genes (40): CD33 TNFRSF4 ENTPD1 ICOSLG SDC1 LAMP1 CD27 PDCD1LG2 CD274 CD3E GAPDH LTBR GNLY HAVCR2 TIGIT EEF1G CD19 MED15 OAZ1 NT5E FASLG CD276 ACTB CD4 CD8A BTLA CD28 VTCN1 GZMB ICOS TNFRSF1B GZMA LAG3 CD38 RPL19 PRF1 TNFRSF9 PDCD1 CD40LG FCGR1A

Column: 42003_2022_4356_MOESM5_ESM.xlsx-raw_data-Gene_Name
Caption: France according to manufacturer’s instructions, and RNA quantity and quality were determined using the **2**  Supplementary Data 2
Genes (104): IL4 CCL17 CCL20 NFATC2 IFNG FASLG CD33 SMAD3 EOMES CCR7 STUB1 FOXO1 SELL PRF1 LAG3 CX3CR1 AKT2 CCL22 CD276 LAMP1 TNFRSF4 HAVCR2 STAT5A BTLA ICOSLG DPP4 CD200 TGFB2 CEBPB NT5E CD3E CXCL5 SOCS1 PDCD1LG2 IL2RA ZAP70 CCL21 LTBR TNFRSF1B TNFRSF9 CCL19 GAPDH BCL6 ACTB IL10 CD40LG TLR4 IL2RB STAT3 GZMA RORC TBX21 LAT NFKB1 MED15 IL7R TIGIT TNF TGFB1 FOXO3 IRF8 CD274 CD28 RPL19 IL13 LCK CCR5 CCR8 OAZ1 EBI3 EEF1G PDCD1 ITGAL CD44 GZMB CD4 CD8A SDC1 GNLY VTCN1 IRF4 NOTCH1 STAT4 CXCR3 STAT6 IL23A STAT1 IL1B SOCS3 ICOS RORA FOXP3 CD27 CX3CL1 IL6 ENTPD1 IKZF2 CD19 CCR4 FCGR1A CD38 IL17F IL17A IRF1
